Paper: PMC4672198
Source: Rummagene, which extracts columns of genes from supplementary tables. Genes are given as human symbols even where the study used another organism, and not in the table's order.

Column: fvets-02-00029.nxml--Gene
Caption: and cats have been reviewed elsewhere (58–60); a partial listing is shown in Table **4**  Major Mendelian pigmentation loci and associated genes and phenotypes in dogs and catsMITFUnknownPMELTYRP1PSMB7ASIPCBD103MC1RKITTYR
Genes (8): ASIP KIT MC1R MITF PMEL PSMB7 TYR TYRP1
